Source: Rummagene, which extracts columns of genes from supplementary tables. Genes are given as human symbols even where the study used another organism, and not in the table's order.

Genes (6): PBK, CDC20, PCNA, PTGDS, CDK1, MELK
Column: bsr-39-bsr20181293.nxml--Gene
Caption: these six hub genes all indicated favorable diagnostic values for BLBCL (Figure 4 and **Table 4**)  AUC of the six hub genes based on the GSE56315 datasetCDC20MELKPBKPTGDSPCNACDK1

Paper: PMC6328866
